Paper: PMC9470763
Source: Rummagene, which extracts columns of genes from supplementary tables. Genes are given as human symbols even where the study used another organism, and not in the table's order.

Column: Table2.XLSX-Figure9A-node1; Table2.XLSX-Figure9A-node2
Caption: Click here for additional data file
Genes (51): VIRMA, RBM15, SRSF3, ZC3H13, ZC3H3, PABPC1, USP5, XRN1, CNOT7, EIF4G2, ELAVL1, MTREX, ALKBH2, YTHDF2, AKAP10, SRSF10, SRRT, SH3D19, HMGB2, RIDA, METTL3, MEIOC, UBAP2L, CBFB, G3BP1, ZNF687, METTL16, CNOT6L, HNRNPC, METTL4, RBMX, HNRNPA2B1, ZFC3H1, ALKBH1, CNOT9, PUM1, EXOSC10, ASPSCR1, DDX3X, FTO, ASB2, WTAP, METTL14, CPSF4, ALKBH5, AGL, IGF2BP1, CNOT1, RBM15B, SRPK1, CAPRIN1

Column: Table2.XLSX-Figure9B-Gene_Symbol
Caption: Click here for additional data file
Genes (100): SDAD1, G3BP1, CPSF6, GTF3C4, URB2, NOL10, GTF2E1, RRP1B, RBBP4, GMEB1, RNF2, DFFA, PPP1R8, ELAVL1, INTS14, ABCE1, HNRNPU, TTC4, XRN2, SPRTN, DCTN5, TSN, RRP15, SMNDC1, SHQ1, GRSF1, SERBP1, TXLNA, RBBP5, BAZ1B, NAA15, HEATR1, HNRNPF, PUM1, TAF5L, ZNF669, DENR, PPP4R2, EYA3, USP1, QTRT2, SNRNP40, RCC2, DHX9, POLR2B, CAPRIN1, UBAP2L, SYNCRIP, TGS1, TARDBP, CNOT9, HNRNPD, TMEM69, PTBP1, HNRNPL, RBM12, ADNP, RARS1, UBE2I, CLP1, POLR3C, ZMYM4, KPNA6, SLC30A6, KPNB1, SET, CDC42, HNRNPK, ZNF146, SMARCC1, GEMIN5, NUCLEOLIN, DHX15, IWS1, THRAP3, ALG6, CDC23, HNRNPR, GNAI3, SZRD1, XRCC5, UTP15, NUP153, PWP1, EMC1, CBX3, KHDRBS1, SRSF3, NDC1, UBE3C, RPAP2, MSH2, ELOA, ZNF670, UBIAD1, KDM4A, ZBTB9, HAT1, ICMT, WDR43

Column: Table3.XLSX-Figure7-CODE
Caption: Click here for additional data file
Genes (29): TIGIT, IDO1, BTN3A2, BTLA, CD70, HAVCR2, TNFRSF18, TLR4, TNFRSF9, HMGB1, TNFRSF4, CD40LG, ICOS, CD28, CD40, CD274, TNFRSF14, PDCD1, CD276, ENTPD1, VTCN1, CTLA4, TNFSF9, ICOSLG, CD80, TNFSF4, BTN3A1, LAG3, CD27

Column: Table3.XLSX-Figure9A-id
Caption: Click here for additional data file
Genes (208): EMCN, COMP, MELK, EMX2, DLGAP5, S100A9, S100A7, RAD51AP1, STC2, TPX2, MMP1, PDK1, S100P, RARRES1, CCL8, CYP4B1, HLA-DQA1, CCNB1, TRIP13, NDC80, KIF18B, PPP1R3C, CCN5, UBE2S, PBK, RNASE4, CXCL14, CRY2, CDC20, BIRC5, CEP55, UBE2C, VSTM4, ERBB4, KIF23, MMP12, CAMP, SKA1, MCM10, GPR19, AGR2, LAMP3, CDK1, CXCL13, APOBEC3B, RRM2, ADH1B, NOL4, SLC16A4, CALML5, AQP9, AURKB, CXCL9, CHODL, OMD, TFAP2B, TACC3, C1orf21, NEK2, BMP4, IL1R2, MCM5, CCDC170, ERCC6L, DNAJC12, TBC1D9, CDC45, PRC1, GAMT, GASK1B, NLGN4X, COL17A1, TPSB2, PLIN1, CXCL10, CCNB2, FABP4, SYT17, COL16A1, PGBD5, MYH11, LAG3, ABCA8, GABRP, CRABP1, GATA3, EZH2, CFAP69, BCL2A1, NUSAP1, KIF18A, CHAD, DNALI1, KIF20A, S100A8, ASPN, GRP, CILP, ADIPOQ, CYBRD1, C7, UGT8, CDCA3, SLC2A6, CHAF1B, SLC44A4, PTPRT, PTTG1, CACNA1D, CA12, LAMP5, NRTN, CDT1, SCGB1D2, MACF1, MYBL2, MATN3, LRP2, SLC7A5, NDP, CSN3, AK5, CENPE, PSD3, KCNE4, DACH1, NMU, NCAPH, HJURP, ZNF423, FADS2, GINS1, SCGB2A2, PCK1, EBLN2, STEAP4, CENPN, MAPT, SCUBE2, FCGBP, GZMB, IDO1, PLAAT1, CORIN, ADIRF, CCNA2, MARCO, STK32B, DUSP2, ACKR1, TTK, MMP28, OGN, PAX6, CYP4F8, NUDT1, E2F8, MFAP4, CENPM, TRAT1, LRRC17, TMC5, C3orf18, TRIM58, MAD2L1, AURKA, MYRIP, GINS2, ANXA9, PIR, KRT81, FOXA1, DTL, CCL18, PGR, CDCA8, HMGCS2, RAI2, NAT1, MSLN, FOXM1, FMO5, KRT16, CX3CR1, NCAPG, TOP2A, MLPH, ABLIM3, KIFC1, ADAMDEC1, NOVA1, MAOB, ISG20, QPRT, PIP, CHEK1, ASPM, GNLY, KIF4A, KIF11, HLA-DQA2, CYP2B6, ITPR1, KCNK15, CXCL11, IQCH, PDZK1, INAVA

Column: Table3.XLSX-Figure9D-Only_Interacted_genes
Caption: Click here for additional data file
Genes (41): METTL14, RBM15B, ALKBH1, FTO, USP5, CPSF4, WTAP, ASB2, METTL3, RBMX, HMGB2, ALKBH5, AGL, METTL16, ZC3H3, DDX3X, ASPSCR1, PABPC1, XRN1, SH3D19, CNOT7, SRSF10, RBM15, CNOT6L, SRPK1, HNRNPC, ALKBH2, AKAP10, CBFB, EIF4G2, IGF2BP1, HNRNPA2B1, SRRT, VIRMA, YTHDF2, CNOT1, METTL4, MTREX, RIDA, MEIOC, EXOSC10

Column: Table3.XLSX-Figure9D-Only_Correlated_genes
Caption: Click here for additional data file
Genes (93): GMEB1, RPAP2, XRCC5, IWS1, TAF5L, ZNF669, TTC4, SLC30A6, HNRNPR, PPP1R8, DCTN5, CDC42, USP1, HNRNPL, GNAI3, ZNF146, BAZ1B, CDC23, EYA3, UBE2I, SZRD1, CPSF6, DENR, PWP1, RCC2, POLR2B, ZNF670, HNRNPF, RBM12, RNF2, HNRNPD, NOL10, SYNCRIP, URB2, GTF2E1, HEATR1, RRP15, PPP4R2, HNRNPU, UTP15, SERBP1, QTRT2, ICMT, NUCLEOLIN, WDR43, ZMYM4, TXLNA, SMNDC1, SDAD1, RBBP5, MSH2, DFFA, CLP1, KDM4A, ZBTB9, UBE3C, ELOA, THRAP3, TGS1, NUP153, DHX9, TARDBP, NAA15, INTS14, RRP1B, SMARCC1, NDC1, TMEM69, KPNB1, DHX15, POLR3C, PTBP1, KPNA6, KHDRBS1, ALG6, UBIAD1, EMC1, GRSF1, ADNP, HAT1, CBX3, RARS1, RBBP4, SNRNP40, ABCE1, SPRTN, XRN2, SET, TSN, SHQ1, GEMIN5, HNRNPK, GTF3C4

Column: Table3.XLSX-Figure9D-Interacted_genes_AND_Correlated_genes
Caption: Click here for additional data file
Genes (7): CNOT9, G3BP1, ELAVL1, CAPRIN1, PUM1, SRSF3, UBAP2L

Column: Table3.XLSX-Supplementary_figure7B-Unnamed_1; Table3.XLSX-Supplementary_figure7B-Unnamed_2; Table3.XLSX-Supplementary_figure7B-Unnamed_15
Caption: Click here for additional data file
Genes (72): CCL2, STAT4, ITGAM, CD2, HLA-DPB1, STAT1, CD8B, LAG3, ICOS, KIR2DL3, CXCR1, IL10, GATA3, IL13, CD7, AHR, CCR7, CTLA4, MPO, VSIG4, XCL1, KIR3DL3, CD86, STAT6, CCR3, CSF1R, CD3E, HAVCR2, KIR2DL4, PDCD1, CD274, CXCR5, FAP, PDPN, CD68, PTGS2, KIR2DL1, TGFB1, KIR3DL1, CCR2, IL17A, CD8A, S100A4, CCR8, STAT5A, CXCR2, CD80, CD38, STAT3, CD70, CD19, KIR2DS4, MRC1, HLA-DRA, CCR10, CD14, CD33, NRP1, TNF, CD79A, NOS2, HLA-DPA1, HLA-DQB1, ITGAX, CD1C, CD163, TIGIT, MS4A4A, FOXP3, IRF5, HLA-G, KIR3DL2

Column: Table3.XLSX-Supplementary_figure9-Unnamed_2
Caption: Click here for additional data file
Genes (9): CAPRIN1, G3BP1, PUM1, YTHDF2, CNOT9, UBAP2L, GAPDH, SRSF3, ELAVL1
